Gene lists read by software from the paper's tables and supplementary files (Rummagene). Names were converted to human gene symbols, whatever the organism studied; row order is not kept.

Genes (8): GNAT1 GNAI3 GNAI1 GNAO1 GNAQ GNAT2 GNAS GNAT3
Column: DataSheet1.pdf-26-Gene

Genes (8): GNAT1 GNA13 GNAS GNA15 GNA11 GNAL GNAI3 GNAI2
Column: DataSheet1.pdf-28-Gene

Paper: PMC12009698
